Paper: PMC6310963
Gene lists read by software from the paper's tables and supplementary files (Rummagene). Names were converted to human gene symbols, whatever the organism studied; row order is not kept.

Column: 12890_2018_769_MOESM1_ESM.docx-0-Symbol
Caption: in CTEPH-ECs was higher than that in the control-ECs (Fold regulation 22.60, p = 0.0**1**)  The whole data of PCR-array analysis of CTEPH-ECs. The whole data of PCR-array analysis, which compaired the mRNA expression of CTEPH-ECs and Control-ECs (Fig. 3). (DOCX 21 kb)
Genes (84): MMP14, CXCL6, JAG1, CXCL1, ANGPTL4, CCL2, PECAM1, CNMD, ADGRB1, FN1, CCN2, NOS3, EDN1, IFNA1, MMP2, CXCL8, TGFA, VEGFC, AKT1, NOTCH4, TIMP2, ENG, TGFB1, TIMP3, CDH5, TNF, ERBB2, FLT1, IFNG, ITGB3, HGF, CXCL10, VEGFB, TYMP, TIMP1, SPHK1, PTGS1, EFNB2, FGF2, NRP1, KDR, IL6, PLAU, HPSE, SERPINE1, THBS2, ANPEP, F3, CXCL9, VEGFA, PGF, ID1, THBS1, PDGFA, ITGAV, FGFR3, TEK, COL4A3, PLG, NRP2, PROK2, COL18A1, SERPINF1, MDK, EGF, LEP, ANGPT1, ANG, IL1B, TIE1, HIF1A, IGF1, FGF1, S1PR1, PF4, EFNA1, EPHB4, CCL11, TGFBR1, TGFB2, CXCL5, MMP9, ANGPT2, VEGFD
